Paper: PMC3060867
Gene lists read by software from the paper's tables and supplementary files (Rummagene). Names were converted to human gene symbols, whatever the organism studied; row order is not kept.

Column: pone.0017819.s003.xlsx-Sheet1-39_genes_whose_expressions_are_correlated_with_grades_G1-G2-G3-G4
Caption: including CLDN1, MUC13, VIL1, HIATL1, CDCA7, HIST1H2BM and FAT (see the full list in **Table S3**)  List of the gene names of the 198-gene signature, among which 39 are grade-correlated gene. CC: Correlation Coefficient.(XLSX)  Click here for additional data file
Genes (37): ADAR ADTRP AKR7A3 CA9 CCL20 CCNB1 CDK12 CENPF CHML CKAP2 CLDN1 CREB3L1 CXCL1 DTL ECT2 EGR1 FOSB GEN1 GKN1 H3C10 ITGA2 LAMC2 LCOR LIPF LY75 MUC13 NCAPH NRG4 NUP155 OLFM4 PTBP3 SKP2 SLC26A9 SLC60A1 TMED6 TNFRSF11B ZNF367

Column: pone.0017819.s003.xlsx-Sheet1-Unnamed_7
Genes (189): ABI3BP ACER2 ACLY ACTG2 ADAR ADGRG7 ADH1C ADH7 ADIPOQ ADTRP AKR1C2 AKR7A3 ALDOB AMPD1 ANGPTL1 ANXA10 AOC3 AQP4 ASAH2 ASB5 ASPN BNC2 BTG2 C1QTNF3 C1QTNF7 C2 C7 CA9 CACNB2 CAP2 CAPN9 CASQ2 CCDC80 CCKAR CCL20 CCL21 CCNA2 CCNB1 CDC6 CDCA7 CDH17 CDK12 CEL CENPF CFD CHI3L1 CHML CKAP2 CKMT2 CLDN1 CLDN18 CNN1 COL3A1 COL5A2 COL6A3 CPE CPS1 CREB3L1 CSRP1 CXCL1 CXCL12 CXCL8 CXCL9 DES DMBT1 DNAJB5 DPT DTL DUSP1 ECRG4 ECT2 EGR1 EPHX3 ESRRG EXO1 F2R F2RL2 FABP4 FAM107A FAP FBP2 FGA FGF2 FOSB FRZB FUT3 GADD45B GCNT4 GEN1 GFRA3 GHRL GKN1 GKN2 GPR155 GPRIN3 H2BC14 H2BC3 H3C10 H3C3 H4C1 HPGD ICAM1 IL17RB IL1R2 ITGA2 ITGA8 JCHAIN JUN KCNMB1 KLF9 LAMC2 LCOR LIFR LIPF LMNB1 LMOD1 LRATD2 LY75 MAL MAMDC2 MAP1B MARS2 MEIS1 MELK MEP1A MUC13 MUCL3 MYLK MYO6 MYOC NCAPH NEDD1 NIBAN1 NOC2L NR0B2 NRG4 NUP155 NUSAP1 OGN OLFM4 OR1M1 PARP14 PBLD PDLIM3 PGM5 PI16 PLEKHS1 PNPT1 POPDC3 PRELP PRPF4 PRUNE2 PTBP3 QNG1 RGS2 RSPO2 SCN7A SEMA5A SFRP4 SKP2 SLC26A9 SLC5A6 SLC60A1 SLC71A2 SLC9A2 SLC9A3 SMOC2 SMYD1 SPARC SPARCL1 SPP1 SST STAT1 STKLD1 SULT1B1 SULT1C2 SVIL TAFA4 TFRC TM4SF1 TMED6 TMOD1 TNC TNFRSF11B TNS1 TPM2 VCAN VIL1 ZNF367

Column: pone.0017819.s001.xlsx-452_2fc-Unnamed_1
Caption: of expression change is <0.05 (see Material and Methods; gene names are listed in **Table S1**)  Statistics of 452 genes that are differentially expressed in any of the four grades group, determined using the following criteria: expression levels in cancer and the corresponding control tissue show at least 2-fold change, and the cutoff for statistical significance of having this level of expression change is P-value <0.05.(XLSX)  Click here for additional data file
Genes (119): ADH7 ADIPOQ ANLN AQP4 ATAD2 ATP4A ATP4B AURKA BGN CCKAR CCL18 CCNB1 CDC6 CDH17 CEACAM5 CEACAM6 CEMIP CGNL1 CHGA CHI3L1 CHIA CHRNA5 CKAP2 CLDN1 CLDN4 CLDN7 CLIC6 COL12A1 COL1A1 COL1A2 COL3A1 COL6A3 CPA2 CTHRC1 CXCL1 CXCL16 CXCL8 ECT2 ESRRG ETV4 F2R F2RL2 FANCI FBP2 FERMT1 FGA FUT3 GCNT4 GGH GHRL GKN1 GPR155 H3C11 H3C7 HSPH1 IFI30 IFITM1 ITGA2 ITGB8 KCNE2 KCNJ16 KLK1 LAMC2 LAPTM4B LIPF MAL MCM4 MEP1A MET MKI67 MMP1 MMP12 MMP14 MMP3 MMP7 MUC13 MXRA5 MYOC NCAPH NOS2 NUSAP1 OLFM4 PBK PCLAF PDILT PGA4 PGM2L1 PI3 PIK3C2G PLA2G7 PLK1 PMEPA1 PNPT1 PRKDC PSCA RFC3 SCNN1G SERPINB5 SFRP4 SKP2 SLC26A9 SLC2A12 SLC5A1 SLC5A5 SLC60A1 SPARC SPP1 SST SULF1 THBS2 THY1 TIMP1 TM4SF1 TMED6 TMPRSS4 TNFRSF11B TOP2A TPX2 VCAN

Column: pone.0017819.s001.xlsx-452_2fc-Unnamed_17
Genes (74): ACER2 ADH7 ADTRP AKR7A3 ALDOB AMPD1 AQP4 ASAH2 ATP4A ATP4B BCAS1 BTG2 CA2 CAPN9 CASQ2 CCKAR CEACAM6 CFD CHGA CHIA CKMT2 CLDN1 COL1A1 CPA2 DPT EPHA7 ESRRG FAM3B FBP2 FCGBP FHL1 GCNT4 GKN2 GPR155 HBB HPGD JCHAIN KCNE2 KRT20 LIFR LIPF LYVE1 MAL MAMDC2 MMP1 MMP7 MT1G MT1M MYOC NR0B2 NRG4 OLFM4 PBLD PDIA2 PGA4 PGC POPDC1 PSCA SFRP4 SLC5A5 SLC60A1 SLC9A3 SPP1 SST SULT1B1 SULT2A1 SYTL5 TFF1 TFF2 TMED6 TMT1A TNFRSF17 VEGFD VSIG2

Column: pone.0017819.s001.xlsx-452_2fc-Unnamed_33
Genes (106): ADH7 AKR1C2 AKR7A3 ANXA10 AQP4 ASPN ATP4A ATP4B BGN CA2 CA9 CAPN9 CASQ2 CCKAR CCL18 CDH17 CEACAM6 CEMIP CHI3L1 CHIA CLDN1 CLDN18 CLDN4 CLDN7 COL12A1 COL1A1 COL1A2 COL3A1 COL5A2 COL6A3 CPA2 CST2 CTHRC1 CXCL1 CXCL17 DMBT1 DPT DUOX2 ELAPOR1 ESRRG F2R FAP FBP2 FGA GCNT4 GHRL GKN1 GKN2 GPR155 H2BC14 H3C2 H4C13 HPGD KCNE2 KCNJ16 KRT20 LIFR LIPF MAL MKI67 MMP1 MMP12 MMP14 MMP3 MMP7 MT1G MT1M MUCL3 MYOC NRG4 OLFM4 PDIA2 PDILT PGA4 PGC PI3 PLA2G7 PLEKHS1 POPDC3 SCNN1G SERPINB5 SFRP4 SLC26A9 SLC5A5 SLC60A1 SLC9A2 SOSTDC1 SPP1 SST SULF1 SULT1B1 SULT1C2 SULT2A1 TCN1 TFF1 TFF2 THBS2 THY1 TIMP1 TMED6 TOP2A TPX2 VCAN VEGFD VSIG1 VSIG2

Column: pone.0017819.s001.xlsx-452_2fc-Unnamed_49
Genes (307): ABCC9 ABI3BP ACKR1 ACLY ACTA2 ACTC1 ACTG2 ADAMTS1 ADAR ADGRG7 ADH1C ANGPTL1 ANKS4B ANLN AOC3 APOBEC3B APOD APOL6 ARMCX1 ASB4 ASB5 ATAD2 AURKA BAG2 BNC2 BTG2 C1QTNF3 C1QTNF7 C2 C7 CACNB2 CAP2 CASQ2 CAV1 CCDC80 CCKAR CCL20 CCL21 CCN1 CCNA2 CCNB1 CCNB2 CD5 CDC6 CDCA7 CDK12 CEL CENPF CFD CFL2 CGAS CHEK1 CHGA CHML CHRDL1 CHRDL2 CHRNA5 CKAP2 CKAP5 CKM CLDN3 CLDN4 CLDN7 CLMP CNN1 CNOT1 CNTN1 COL14A1 COL1A1 CPE CPED1 CPS1 CREB3L1 CSRP1 CST1 CST2 CTSD CXCL1 CXCL12 CXCL16 CXCL17 CXCL8 CXCL9 CYP4F11 DACH1 DDR2 DES DHCR7 DLGAP5 DNAJB5 DPPA3 DPT DTL DUSP1 ECRG4 EGR1 EPHA7 EPHX3 EPSTI1 EXO1 F2R FABP4 FAM107A FAM111B FANCI FAR2 FBLN1 FBP2 FERMT1 FERMT2 FGA FGF2 FHL1 FIBIN FILIP1 FLNA FLNC FOS FOSB FRZB GADD45B GEN1 GFRA3 GPR174 GPRIN3 GSTT4 GZMB H1-2 H1-5 H2BC14 H2BC3 H3C10 H3C11 H3C12 H3C3 H4C1 HIF1A HLA-DRB5 HSPB6 HSPB8 ICAM1 IFITM1 IGFBP3 IGFBP6 IL17RB IL1R2 IRF8 ITGA8 JUN JUP KCNMA1 KCNMB1 KLF9 KRT4 LCOR LGR5 LIPF LMNB1 LMOD1 LRATD2 LY75 LYVE1 MAMDC2 MAP1B MARS2 MCM4 MED24 MEIS1 MELK MFAP4 MGP MKI67 MLLT11 MMP1 MMP12 MMP14 MMP7 MSLN MSRB3 MT1A MT1E MT1X MYB MYH11 MYL9 MYLK MYO1D MYO6 MYOC MYOCD NAT10 NCAPD2 NCEH1 NEDD1 NIBAN1 NOC2L NOL4L NR4A1 NSF NUP107 NUP155 NUSAP1 OAS2 OGN OR1M1 PARP14 PATL1 PBK PCID2 PDE3A PDLIM3 PEG10 PGA4 PGM2L1 PGM5 PI16 PLA2G1B PLA2G7 PLEKHS1 PLN PLP1 POPDC1 PPP1R1A PPP1R3C PRC1 PRELP PRKDC PROSER1 PRPF4 PRR14L PRRC2C PRUNE2 PTBP3 QNG1 RBL1 RBM12B RBPMS2 RCAN2 RERG RFC3 RFWD3 RGS2 RNF122 RNF213 RNF43 RSPO2 SBSPON SCN7A SEMA5A SERTAD1 SF3B3 SFRP1 SFRP4 SHCBP1 SHTN1 SKP2 SLC27A2 SLC5A3 SLC5A6 SLC71A2 SLC7A1 SLC7A6 SMOC2 SMYD1 SOCS3 SORBS1 SPARCL1 SPON1 SRPK1 SSH2 SST ST13 STAT1 STKLD1 STMN2 SULF1 SVIL SYNE2 SYNM SYP TACR2 TAFA4 TAGLN TCF20 TFF1 TFF2 TFRC TMED6 TMEM100 TMOD1 TNC TNFAIP2 TNFRSF11A TNS1 TOP1 TOP2A TPM1 TPM2 TPP1 TPX2 TYMS VEGFD VIL1 WDHD1 ZNF267 ZNF367 ZNF468

Column: pone.0017819.s002.xlsx-Sheet1-Unnamed_1
Caption: genes correlate perfectly with the grades WD-MD-PD-UD (|CC| = 1, P-value<0.05) (see details in **Table S2**)  99 genes have their expression changes perfectly correlate with the grades WD-MD-PD-UD (|CC| = 1, p-value<0.05).(XLSX)  Click here for additional data file
Genes (93): ADAR ADTRP AKR7A3 ANKS4B ANLN APOL6 ATAD2 AURKA CA2 CA9 CCL20 CCNB1 CCNB2 CD5 CDK12 CEACAM5 CEACAM6 CENPF CHML CKAP2 CLDN1 CLDN7 CNOT1 CREB3L1 CXCL1 DLGAP5 DPPA3 DTL ECT2 EGR1 ETV4 FAM111B FANCI FOSB GEN1 GGH GKN1 H1-5 H3C10 H3C11 H3C2 HIF1A HSPH1 IFI30 ITGA2 LAMC2 LAPTM4B LCOR LIPF LY75 MET MMP1 MMP7 MUC13 MYO1D NAT10 NCAPD2 NCAPH NRG4 NSF NUP107 NUP155 OAS2 OLFM4 PATL1 PGA4 PI3 PLK1 PRC1 PRKDC PRR14L PSCA PTBP3 RBL1 RFC3 SF3B3 SKP2 SLC26A9 SLC27A2 SLC2A12 SLC60A1 SRPK1 SYNE2 TCF20 TFF2 TMED6 TMPRSS4 TNFAIP2 TNFRSF11B TPX2 VSIG1 WDHD1 ZNF367

Column: pone.0017819.s004.xlsx-Sheet1-Unnamed_1
Caption: genes are specific to the MD, PD and UD group, respectively (see details in **Table S4**)  List of 40 signature genes that are found specifically for the WD group; 18, 20 and 255 genes are specific to the MD, PD and UD group, respectively.(XLSX)  Click here for additional data file
Genes (319): ABCC9 ABI3BP ACER2 ACKR1 ACLY ACTA2 ACTC1 ACTG2 ADAMTS1 ADAR ADGRG7 ADH1C ADIPOQ ADTRP AKR1C2 ALDOB AMPD1 ANGPTL1 ANKS4B ANXA10 AOC3 APOBEC3B APOD APOL6 ARMCX1 ASAH2 ASB4 ASB5 ASPN BAG2 BCAS1 BNC2 C1QTNF3 C1QTNF7 C2 C7 CA9 CACNB2 CAP2 CAV1 CCDC80 CCL20 CCL21 CCN1 CCNA2 CCNB2 CD5 CDCA7 CDK12 CEACAM5 CEL CENPF CFL2 CGAS CGNL1 CHEK1 CHML CHRDL1 CHRDL2 CKAP5 CKM CKMT2 CLDN18 CLDN3 CLIC6 CLMP CNN1 CNOT1 CNTN1 COL14A1 COL5A2 CPE CPED1 CPS1 CREB3L1 CSRP1 CST1 CTSD CXCL12 CXCL9 CYP4F11 DACH1 DDR2 DES DHCR7 DLGAP5 DMBT1 DNAJB5 DPPA3 DTL DUOX2 DUSP1 ECRG4 ECT2 EGR1 ELAPOR1 EPHX3 EPSTI1 ETV4 EXO1 F2RL2 FABP4 FAM107A FAM111B FAM3B FAP FAR2 FBLN1 FCGBP FERMT2 FGF2 FIBIN FILIP1 FLNA FLNC FOS FOSB FRZB FUT3 GADD45B GC GEN1 GFRA3 GGH GPR174 GPRIN3 GSTT4 GZMB H1-2 H1-5 H2BC3 H3C10 H3C12 H3C2 H3C3 H3C7 H4C1 H4C13 HBB HIF1A HLA-DRB5 HSPB6 HSPB8 HSPH1 ICAM1 IFI30 IGFBP3 IGFBP6 IL17RB IL1R2 IRF8 ITGA2 ITGA8 ITGB8 JCHAIN JUN JUP KCNMA1 KCNMB1 KLF9 KLK1 KRT4 LAMC2 LAPTM4B LCOR LGR5 LMNB1 LMOD1 LRATD2 LY75 MAP1B MARS2 MED24 MEIS1 MELK MEP1A MET MFAP4 MGP MLLT11 MSLN MSRB3 MT1A MT1E MT1X MUC13 MUCL3 MXRA5 MYB MYH11 MYL9 MYLK MYO1D MYO6 MYOCD NAT10 NCAPD2 NCAPH NCEH1 NEDD1 NIBAN1 NOC2L NOL4L NOS2 NR0B2 NR4A1 NSF NUP107 NUP155 OAS2 OGN OR1M1 PARP14 PATL1 PBLD PCID2 PCLAF PDE3A PDLIM3 PEG10 PGM5 PI16 PIK3C2G PLA2G1B PLK1 PLN PLP1 PMEPA1 PNPT1 POPDC3 PPP1R1A PPP1R3C PRC1 PRELP PROSER1 PRPF4 PRR14L PRRC2C PRUNE2 PTBP3 QNG1 RBL1 RBM12B RBPMS2 RCAN2 RERG RFWD3 RGS2 RNF122 RNF213 RNF43 RSPO2 SBSPON SCN7A SEMA5A SERTAD1 SF3B3 SFRP1 SHCBP1 SHTN1 SLC27A2 SLC2A12 SLC5A1 SLC5A3 SLC5A6 SLC71A2 SLC7A1 SLC7A6 SLC9A2 SLC9A3 SMOC2 SMYD1 SOCS3 SORBS1 SOSTDC1 SPACA5 SPARC SPARCL1 SPON1 SRPK1 SSH2 ST13 STAT1 STKLD1 STMN2 SULT1C2 SVIL SYNE2 SYNM SYP SYTL5 TACR2 TAFA4 TAGLN TCF20 TCN1 TFRC TM4SF1 TMEM100 TMOD1 TMPRSS4 TMT1A TNC TNFAIP2 TNFRSF11A TNFRSF11B TNFRSF17 TNS1 TOP1 TPM1 TPM2 TPP1 TYMS VIL1 VSIG1 WDHD1 ZNF267 ZNF367 ZNF468
